Paper: PMC10256850
Gene lists read by software from the paper's tables and supplementary files (Rummagene). Names were converted to human gene symbols, whatever the organism studied; row order is not kept.

Column: mmc1.doc-3-Gene_name
Caption: Multimedia component 1
Genes (15): ASAP1 ATP6V0E1 CD99 COG1 EEF1D EGFR EIF5A GAPDH GBP1 KAT6A MAP2K6 NDUFA11 RPS11 TUT7 VDAC3

Column: mmc1.doc-4-BZRAP1-AS1
Caption: Multimedia component 1
Genes (15): AGA CLTA DAD1 DAZAP1 DHRS7 DYNLRB1 IMP3 KRTCAP2 METTL9 MRPL10 NDUFA3 PSMD8 SSR4 TMEM147 TOMM22

Column: mmc1.doc-5-HAX1
Caption: Multimedia component 1
Genes (7): ARMCX6 CDC16 EEF2 EME1 HSD17B10 RPP21 TMEM205

Column: mmc1.doc-6-TMP1
Caption: Multimedia component 1
Genes (5): ARNT GAPDH MDM2 OGA STAT5B

Column: main.pdf-3-Protein; main.nxml--Protein
Caption: (TPM1, MDM2, STAT5B, ARNT, and MGEA5) with an affinity of less than −5 kcal/mol (**Table 3**)  Information on molecular dockingTPM1Tanshinone IIAMDM2STAT5BARNTMGEA5
Genes (5): ARNT MDM2 OGA STAT5B TPM1
